Paper: PMC12014907
Gene lists read by software from the paper's tables and supplementary files (Rummagene). Names were converted to human gene symbols, whatever the organism studied; row order is not kept.

Column: mmc2.xlsx-ST1A_Protein_abundance-PG_Genes
Genes (2346): SERPINH1, STT3B, PGD, PDHX, HACL2, LYAR, PSMC6, MLEC, AFG3L2, TUBG1, RHOBTB3, FKBP8, SRPRB, TMA7, ANXA1, HUWE1, NUBP2, CBR4, CMIP, CRLF1, DNAAF10, RPL15, ACTG2, OSMR, EIF2S2, SND1, SECTM1, DNAJC7, CTSL, RPS6, HNRNPH1, CD2BP2, BRAT1, IMPA2, HNRNPA2B1, KRT80, R3HDM1, SLC2A1, QARS1, SLC25A5, ERAL1, PRPS1L1, QPCT, CDK2, PIGO, PPA2, OSGEPL1, MESD, CORO1C, UNC45A, RPL12, SNW1, MYO19, GLIPR1, FAM120A, NAGLU, UQCRC2, NPTN, SPART, CIP2A, RPS5, PGK1, PLK1, TXNRD1, SSR1, EMCN, NARS1, RBBP7, DHX15, RPL19, DSP, LEFTY2, TFPI2, RTN3, CBS, PFKFB3, MELK, AHNAK, TXNDC15, RNF149, HAX1, EIF4A3, AP4M1, NUP37, DPP7, PRR12, SEC22B, SDF2L1, TUBB8, NCAPD2, EIF3K, S1PR3, SEH1L, PAICS, PKP1, PYM1, SNTB2, NPEPPS, NCBP1, COPZ1, GAPVD1, CYP4F11, SRRT, HNRNPF, HSPB1, FAM32A, SLC27A3, HDAC2, CCN1, PTPRF, DHRS7, NOB1, GMFB, NQO1, ADAM15, TARS1, EIF2A, SUCLA2, DDX21, MBP, FOXRED1, MCCC2, EDC4, HNRNPM, NUDT5, SLC39A10, PSMD3, GCLM, SKIC2, SLC3A2, TRAM2, SHMT2, AP2A1, NCAPG2, PRUNE2, PRKDC, ABCC1, PBDC1, SLC33A1, HNRNPA1L3, POLE3, HCFC1, EMD, ZNF593, CTNND1, CRYAB, TMEM43, HPSE, ARL1, GAPDH, RAVER1, COPB2, ARL5B, SH3BP4, MAN1B1, TMTC3, APMAP, AP3S1, PDK3, DNAJC10, RPS4X, FABP5, PDE3A, HMGN4, MATR3, UBE4B, YBX1, CLK1, ERLEC1, PGRMC2, DNAJC16, POLR2B, LSM14A, STATH, RHEB, TMOD3, RPLP1, SSR4, SF3A3, MICOS10, LSM3, C2CD2, LSM6, ARHGDIA, WRAP53, C3, MTAP, DDX6, ELP5, SEPTIN2, MAIP1, TMEM201, RPLP0, FASTKD3, NPRL3, PRPS1, NIBAN2, HSDL2, CNTNAP1, THBS1, RNH1, TYMP, LSM12, G3BP2, CC2D1A, SLFN5, NLRC5, DDX3X, ATP2B1, TTK, EXOC5, FHL1, DNAJB4, NSUN2, MAN2A2, HNRNPA0, RPTOR, IFIT3, HERC4, EEF1A1, USP24, TRAPPC5, PHGDH, LSM14B, B4GALT1, MTHFD1, TXNL4A, DNAJC1, TNPO1, ARPC2, IFITM3, TBC1D15, PLOD3, DDX23, ETF1, LRRC57, FHL3, DERL2, NECTIN2, SF3B3, CLTC, ALDOA, TRA2B, AGPAT1, CARD10, MYL9, PLRG1, MAP1B, TUBGCP4, LMAN2, TM9SF2, SLC25A4, TTI2, RHBDD2, PMM2, ADGRE5, RBM39, EIF4A1, CEPT1, EXT2, PYCR2, AAR2, ROCK1, CAVIN3, RBFOX2, RPS27, PDF, DDB1, ANXA7, PRPF3, PSMB7, GPD2, PLA2G4A, ZSWIM8, SFXN4, SEC63, SMC4, STIP1, GSR, IFT56, ADGRL2, CSRP1, TMEM161A, SRSF7, RPS3, TRAF4, ELOC, PSMA6, PSMD7, SEC31A, TMSB4X, RRM1, SMC1A, LRPPRC, TUBD1, BUD31, NRM, TUFM, CYC1, UGDH, VIM, ARHGEF25, RPS4Y2, ERLIN1, BCAT2, BPNT2, PSMB4, CPD, SNRPF, QPCTL, XPO1, TOR4A, RUVBL2, SMNDC1, XPOT, AP3B1, IFI6, FAABTP, TGFBI, PRDX2, STRAP, AHSG, CLIC1, CCNK, NADK2, ABCB6, PTPN2, MCL1, CRIP2, SERPINA4, TNRC6B, PPIL1, PLAA, TM9SF3, ALG9, RPS10, HPS3, LMO7, EXOSC2, EHHADH, SQOR, TMPO, GTF3C4, PPP3R1, SLC39A7, TIMM29, ABLIM1, ANTXR1, VPS4B, NONO, PSMA5, PPP6R3, ITM2B, NR3C1, PSMD13, OS9, FARSA, COLGALT1, GMPPB, SAFB, XRCC5, EIF3E, RPL17, TFPI, HNRNPAB, LUC7L2, AKAP8L, PSME3, MSTO1, MAP2K3, MRPL58, WDR5, FAM3A, LARP4, ELP3, MAN2A1, PHKB, CARM1, MYL12A, RPS14, CTBP1, SNRPD1, DYM, ASF1B, DDX5, SPIN4, KCTD17, EMC1, RPL37, FASTKD2, ELP1, SEC16A, TES, VPS29, CCT2, RPS27L, ORC4, DECR1, KRT17, EIF4E, CD55, HM13, ARL16, GMPS, WDR43, KPNA2, TOR3A, DHX36, TUBA1C, FBXL3, METTL13, GOT1, TMEM214, LGALS3, TGM1, KCTD2, IDH3B, TMEM87A, SLC25A22, KCTD12, PLOD2, BZW1, CD109, ACTR1A, TMEM131, SERPINB5, CHP1, UNC93B1, ALDH1B1, PRDX6, FANCL, PCCB, TIMM21, PPOX, ATP5PD, FKBP11, SELENOH, ETFA, PDS5A, KRT24, SNRPD3, ROBO1, ARF4, HMOX1, CYP1B1, PRDX1, ARAF, DPYD, RAB6A, INTS14, FTH1, HEXB, OSTC, CDC7, NAAA, LMNA, CNN3, MTO1, SAP30BP, HERC6, RBMS2, DENND5A, PRR13, CELF1, BMS1, ACTG1, PYCR3, MYO1B, CCDC47, CYP51A1, ADGRE2, KRT79, RDH10, SLC2A6, TMEM18, LMF2, GJA1, CERS2, CLTA, MTR, PRPSAP2, DNAJB12, KDM1A, MYO1C, TMED3, ST3GAL4, SEMA4C, TMEM9, LEPROT, CNIH4, POLR2E, CSN1S1, NRDC, ALYREF, USP4, CAPZA2, DNM1L, RPL9, PARP14, KHSRP, HSD17B7, BTF3, U2SURP, NNT, LSM7, TRIP13, CSTB, HNRNPK, ADK, RPL35, CNNM3, NDC1, TENT5A, PDCD10, KPNB1, CCND3, ALDH4A1, EEF2, NOTCH2, MTX1, FXR1, CLPTM1L, COX15, GET4, DIMT1, CXCL10, SYNRG, RTN2, WTAP, CACNA2D1, TET2, CDK5RAP1, TRIM21, VAPA, IFIT2, PIGU, U2AF2, RPS12, CSTA, PSMD11, GALK1, ACSL3, EIF3G, CALU, RHOG, HPRT1, RHOT2, RPS23, CDC37, UGGT2, PPP1CA, ILF2, SERBP1, S100A16, ACP1, DERPC, ATP5ME, R3HCC1, PHF5A, GATB, ANTKMT, SAMHD1, SNRPA, HSPA8, RPL37A, ZC3HAV1, SPIN1, MAP7, APOL1, S100A9, CDC42, APP, TRA2A, KRT14, COMT, DHCR24, CDC73, ATOX1, EIF3I, CTU2, AUP1, DNAJA3, SCRIB, MCOLN1, PSMD10, PIGK, HNRNPD, C9orf85, LYZ, ICMT, GPX8, PSMC3, AFG2A, TXNDC12, RPL29, IVNS1ABP, MOB2, RAN, CORO1B, NSDHL, DSC3, CACYBP, RPL23A, HIGD1A, TARBP1, RUSF1, ADRM1, CAP2, NDUFA9, RARS2, XRCC6, FAR1, NACA, HNRNPUL1, IGF2R, EDIL3, ARMC8, ACAD9, MAP3K2, FKBP10, ITGB4, STX17, LDAF1, CLK3, PEG10, KCNK18, FASTKD5, ITGA11, ADPGK, TWF1, GLMP, SF3B6, HINT1, PELO, PSMB3, HK1, SLC27A4, SLC25A12, MYBBP1A, PPP3CA, HPS6, KDELR1, UBA1, NT5C2, OGT, CAPN1, VPS41, GALK2, NBEA, ERGIC2, FRY, INPPL1, SNRPA1, UCHL5, MAPK1, SAAL1, MAP2K2, HYAL2, RPS8, COPE, G6PD, DSG1, SCAMP2, MRPL33, ATP2C1, OTUD4, CFL1, SLC46A1, CAT, SERPINB6, ARMC6, POLD1, PRMT1, ATP1B1, RFC3, SPTBN5, BAG2, HMGN2, ERH, RIC8A, TMEM59, PSMC4, RPS15, GNB1, TMED9, P4HB, PTDSS1, AP1B1, TPRA1, TXNDC5, DRG1, ABHD5, ADH5, RGP1, RAF1, SOX13, KRT23, RPL11, COX5A, ARF1, TFRC, FIP1L1, SEL1L, ZNF772, RPL27, TMEM50A, LDHA, ASPSCR1, MECR, S100A4, CAPZB, ADGRG1, TTC27, SEC61A1, CCDC124, LOXL4, PDCD6, CPSF6, TMX1, PSMB8, CTSB, RPS11, AAAS, MRE11, CISD2, NUP155, NCLN, RIF1, EIF2B2, PPP1R13L, IL18, PXDN, RPS15A, DTWD1, MTHFD2, ECHDC1, CNOT8, IRF7, PDLIM7, FDFT1, SAP18, YWHAE, FLNA, GUSB, NUP93, SNU13, BRF2, CTNNB1, RPL30, ARF5, VARS1, RPA2, ACSL1, AZGP1, VPS4A, CYBA, FITM2, ORC3, CTTN, CDC50A, PCNA, VPS33A, PSMD12, PRSS21, PPIA, ADGRA2, CDSN, CTSZ, GEMIN5, COMMD4, SLC12A8, RIMOC1, COL5A1, WFS1, DMAP1, PHB1, DEGS1, RABIF, MAGT1, DYNC1I2, UQCC5, PPP2CA, KRT1, CHPF2, POLR2A, RPA1, LMAN1, COX11, CDKN2A, CPT2, TUBGCP5, NOP16, NUCB1, RTCB, POGLUT2, VTN, ANKRD50, MRPS12, TRIP6, SLC25A1, PPM1B, RBPMS, P3H3, IVD, PSMA3, NUDCD1, SPNS1, DARS1, MFAP1, GPN2, FGG, FMR1, TSC2, KCNK1, LAMP2, H1-5, YWHAQ, URGCP, PTGES3, OXCT1, RANBP1, IL18BP, WNT9A, CDC45, IGF2BP1, GBF1, DHX9, PDHB, NEXN, LALBA, SYNE1, DNAJC3, PSPC1, PIGS, RCE1, THEM6, FEN1, EOGT, ODR4, TPGS2, RAB3GAP2, NDUFB11, EIF3H, ERI3, POLR2C, DALRD3, S100A6, GEMIN2, PRPS2, EIF3B, TBCD, NPLOC4, MYOF, INF2, KRT7, NXF1, SF1, PC, DDX39B, TUBA1B, FLNB, UBE2I, RRM2, SPCS3, CBX1, KRT74, LIMS1, MRPS27, CIRBP, DDX60, PHKG2, DPH6, NEDD8, USP33, PRDX3, RBMS1, KHDRBS1, WASHC5, FOXP4, ATP2A2, INTS1, GSTCD, PSMD5, SLC12A4, EIF2S1, CNP, TAP2, ALDH3A1, ATP5PF, ANXA3, SACS, PPIB, ASPRV1, BDH1, MAT2A, MLST8, ADGRV1, CNOT9, TMEM164, SRPRA, HNRNPA1, WLS, NCEH1, ITGA6, LGALS1, OXSR1, ELOVL1, C11orf98, GYG1, STK38, ST3GAL1, CDKAL1, YWHAG, SLC39A1, FBL, USP9X, CKAP4, BTAF1, SRP54, ISOC1, PTPN9, ARL6IP5, CCAR2, CAND1, CTDNEP1, SCAP, CCT3, ANKFY1, MCM3, HACD2, ACTR2, EIF2B3, MEST, GPRC5A, H1-2, FBLN1, EIF4G1, RAI14, TECR, MVP, GLYR1, AP2S1, FZD1, PHLDA3, TCHP, RDH5, ST7, LYPLAL1, FLT3, ACTA2, GANAB, FKBP14, MTRFR, TUBAL3, PALLD, TNPO2, EIF2S3, GPAT3, ATM, TAPBP, TLN1, XRN1, ALDH3A2, SRP14, NDUFV1, EDF1, CCND1, RPS27A, ASPH, KRT6A, SLC25A40, RPS3A, HERC5, UBAP2L, PRSS23, ZWILCH, G3BP1, LMBR1, RAB14, SIGMAR1, FBXW5, DNAAF5, HSD17B11, GPN1, AP4E1, PCDH7, AP2B1, TUBA4A, TMEM209, MBTPS2, DDX39A, FXR2, HNRNPL, CCT8, SF3B1, MCM7, FSCN1, TELO2, NPM1, CRYZ, MRPL32, VIRMA, NOCT, ENG, RPL22, PRKAG1, LRP1, IPO13, P4HA2, PHLDA2, ACIN1, MOB1A, CTSA, USO1, HSP90B1, CCT4, UGT8, YIPF3, RPS2, TP53I11, ENY2, MAN2C1, ASPHD1, CHST14, DDX1, VASN, DECR2, CSTF2, TAGLN, TIMM50, PFKM, CAP1, MRPL10, MYO9B, SACK1D, SHMT1, ACACA, NUP160, TANGO6, DMAC2, H1-10, GSK3A, SRSF3, ATP6V1A, DSTN, PNPLA6, GUCY1A2, MZT2B, TFB2M, CLNS1A, ALDH3B1, NAMPT, SPIN3, LARS1, SLC43A3, SNRNP40, PSMG1, CD58, OPA1, RAB12, TGFB2, SCYL2, HSPE1, SCAMP3, AAMP, FASTKD4, PUF60, GFPT1, HNRNPA3, SPINDOC, PPP1CB, CPT1A, RELCH, SDHA, GNPAT, HUS1, SERPINB12, GPN3, XPO6, TPM1, SLC16A3, GCDH, ECE1, FOCAD, TTI1, AIMP1, SSR3, ATP1A2, TGM2, USP15, MRPL36, PPP6C, ADAM9, MON2, IFFO1, COX4I1, ARHGEF10, TMEM33, ARFGEF2, FIGNL1, CCDC86, PPP2R2A, RIGI, RPL21, TAP1, PSMA1, CD46, HSPH1, KRT13, SCO1, HSP90AA1, ICAM1, HYOU1, ISG15, GLA, CMC1, RAB18, DYNLL2, RBM42, BZW2, SERPINB3, CPS1, KRT73, PTPMT1, EDEM2, WNT5A, STOML2, GSK3B, ADAR, AUH, CCDC167, DUSP14, GBE1, GSTP1, GTPBP6, UCKL1, MANF, ATP6V1H, NOD1, RBM17, ARHGAP23, PHRF1, KRT77, EIF3L, MSMO1, DROSHA, SERPINE2, PUM1, LARS2, ROR2, SRP72, SSR2, GPAA1, KPRP, CARD6, GFM2, RAB42, SLC25A11, RAD23B, AP1M1, SUCLG2, TMED5, PABPC4, RPL36A, SERPINC1, PWP1, GSN, GLMN, GTF2I, TPM2, GSDMA, HSPB8, CDA, TPM4, MYORG, MTOR, GC, KIAA2013, HDAC6, ERP29, ABHD14B, RPS13, RPL34, CTNNA1, FASN, RCL1, TNFAIP2, RPL31, PPP6R1, NTPCR, MRPS2, SCARB1, SURF4, LSM4, SLC7A1, TUBB, MTX3, RPS24, EIF2B4, GLB1, ELOVL5, DSTYK, AIFM1, DBN1, PXMP4, SLC16A1, TRAM1L1, ACTL6A, AP4B1, SPTBN1, GGCX, SERPINB8, PSMD2, COPA, ACTR10, RER1, SLC25A25, MFAP4, RPL10A, PSMB2, ITIH2, HAUS6, IPO4, PURA, SPCS2, SEPTIN9, NAP1L4, SKA1, KRT4, JAK1, SNRPB2, HNRNPC, LTBP1, RPL14, TOR1B, POLR2G, ABCF2, KRT9, TPT1, NAA25, COQ8B, CD44, MOB1B, ALG1, EWSR1, PCYOX1, ADAM17, RBIS, GRWD1, VCP, ALAS1, PRPF4, TMT1B, G6PC3, RTN4, FLII, ZNF215, CMBL, LOX, GPD1L, SLC7A5, A2ML1, CLU, EIF5, COMMD9, ARL6IP1, STING1, RPLP2, DCXR, ILF3, RUSC1, PIGG, HNRNPU, SMN1, CFL2, AHCY, TMPRSS3, MAP2K1, SDHB, UCK2, THOC3, PSMD14, PCBP2, RPL3, MSH6, WASHC4, SRSF9, AVEN, ARPC5L, RPS21, DDX59, ABCD4, DYNLL1, RIOK3, OAS1, RPL7, HSD17B10, PARP4, DYNC1H1, STRIP2, PPIG, EIF4B, SMPD1, RBBP4, CSNK2B, DUSP23, ATXN10, RPL10, SMC3, QSOX2, IGLON5, FANCI, RPL24, GARS1, FERMT2, PPM1A, CTSD, RUVBL1, ALG2, SYBU, LRRC8E, BCAS2, SNRPN, DIPK2A, MYL6, DAGLB, ARL4A, ELOF1, PDHA1, CLIC4, MTCH2, RTEL1, MET, TMEM97, ETFB, DEPDC7, SLC38A5, MAP4, DNAJA4, RPSA, MCTS1, APEH, RPL8, AIG1, GLS, SMG8, ADCK1, P3H4, EBPL, SLC4A2, SF3A1, DHPS, BSG, GCN1, MSH2, PIGT, ADAM10, PCID2, ILK, WIPI2, ERLIN2, SRSF10, NRBP1, EPHX1, PRKACA, TCP1, TAF8, EIF3M, NDUFAF4, AGPS, C19orf53, CDIPT, MTA2, ALDH9A1, SDF4, MLF2, LRWD1, RAB32, ERCC2, SLC25A13, RNGTT, CMPK1, MARS1, PISD, RPS29, NDUFA10, TEDC1, ABCA1, ATP1A1, EEF1D, CUL4A, HYCC1, GMPPA, EIF3J, MMS22L, CNOT10, TPI1, TAB3, SERPINF2, RNF213, FAF2, PFKFB2, SLC22A3, DPY19L2, SIK2, MRPL19, ARFGEF1, LASP1, MTHFD1L, GNAS, CDK1, UBE2Q1, ERAP1, ACP2, NOVA1, WDFY3, CISD1, AMFR, NDUFS3, ACLY, STK38L, NCBP2, SUCLG1, GALNT7, DNAJA2, EEF1E1, ACTR3, ADSL, SNAP47, LPCAT4, GPX4, IPO5, TIMP3, SNRPD2, RANBP10, EPPK1, IARS1, MAP3K7, UNC13D, EMC7, MAMDC2, ABCA7, HS2ST1, AKR1C2, LTN1, FLG2, XRCC3, MGLL, PTRH1, FGF2, LNPEP, HSPA4, SLITRK5, OGA, USP19, CPSF1, XPO5, GID8, NAP1L1, RAB8A, B4GALT5, PRKAA1, RRAGA, CHTOP, DNM2, DYNC2I2, DDX18, RO60, KCNK15, PSMC2, NOL11, DNAJB14, RDH13, UBQLN2, ITIH4, CSN2, ACAP2, SYMPK, PRKACB, SDR39U1, RIOK1, IDI1, COX16, ARMCX2, CDC5L, EARS2, CDS2, ARHGAP1, PI4K2B, PRKCSH, SERPINE1, HSP90AB1, PABPN1, RTRAF, SRSF1, HDX, TRMT112, FAU, SFXN1, CAPN2, ABCB7, ALG8, L1CAM, TRAM1, IFI44L, LAMB3, BAG6, IPO8, SNAP29, IDH3G, ACADM, LAMC1, AIFM2, TRIO, PSAT1, UQCRC1, CHERP, DNAH2, SLC35F6, EEF1A2, CBR1, TEX264, CYB5R3, ECI1, TXNDC11, PDCD6IP, NPR3, HNRNPUL2, TMEM165, ZRANB2, SAR1A, LDHB, FBXO3, PSAP, SRM, ALOX12B, TAF4, PEDS1, DYNLRB1, ARPC1B, ENO3, DCTN3, TTC38, VPS45, MGA, RPL27A, ESYT2, OAS3, S100A8, NOP10, P2RX5, CHORDC1, TCP11L1, SLC27A2, B2M, MGST1, DPYSL3, RIC1, PON2, EHD1, CDCP1, PERP, RPL39, TMEM106C, HNRNPR, SERPINA11, LUC7L3, CDK9, MMGT1, GPATCH11, GSTO1, TSLIG3A, GOLPH3, TMED2, UBE3C, UBE2L3, SERPIND1, WRNIP1, HADHB, DNAJA1, BUB3, NDUFAF3, ZNFX1, GDI2, CCT6A, MRPL46, TKT, SLC25A17, CASP14, MRPS34, RPL7A, STK35, ASCC3, S100A7, GPR107, SSH3, YIPF5, SOAT1, YWHAB, PSMD4, STOM, CIAO1, CEMIP2, RRN3, SYNCRIP, USP39, EIF3F, LYPLA2, CSN3, RPS7, PRAME, IMPDH2, CKAP5, MGMT, PSMD1, CCAR1, CS, SCD, DHRS13, MCAM, HSPA4L, DCTN1, TNPO3, LRRC8B, ADSS2, MYH9, F2, RPS26, PHKG1, PDIA3, GFPT2, ATP2A3, PRMT2IP, ALG5, ZYX, TMEM109, SLC25A6, BLMH, TYMS, BCKDK, CPSF2, CLN6, EIF6, RACK1, CDC42SE2, COQ7, KRT16, FLG, LAS1L, NDUFA5, CHLSN, FOXM1, NUDC, WDR1, EFTUD2, SYPL1, SEC13, AKR1C3, TRIM28, ACOT9, DARS2, DDX41, COXFA4, PDAP1, EIF4E2, LARP1, SLC38A2, VPS39, EPRS1, HNRNPH2, FRYL, HEATR1, KIF4A, ORC5, RNF5, RIPK4, COPB1, MDN1, CEP68, DLD, CXCR4, ACTN4, NEK7, CDC123, YTHDF2, LAMTOR4, UBIAD1, TUBB4B, DDX56, RPS19, SMOC1, POFUT1, RAB5C, PTS, ABRAXAS2, FLVCR1, NT5E, CLPTM1, TUBB2A, TAB1, ANGPTL5, GGH, GPAT4, MROH1, ZSWIM2, IGBP1, KIF11, PTBP1, COPG1, GBA1, TM4SF1, PRPF8, SNRPB, NCSTN, AP1S1, NELFCD, ENO1, FBXO21, TMEM62, NOL6, PYCR1, RCN2, RAB13, TARS2, ACKR3, MAD2L1, HSPA2, NEK6, LRRC41, KRT6B, APOL2, EIF5A, PSMD6, PLBD2, SGPL1, EDEM1, NPR1, MAGED2, EEF1B2, FNDC3B, CAD, LRRC40, ZC3H15, STEAP4, PSMC5, MB, ERBB2, CD59, FN3KRP, PCSK9, PDK4, ECD, QPRT, ALB, MX1, BAG3, CHST3, FRG1, SF3B5, PSMA2, NSMCE1, FDPS, GET3, PLAUR, PTPN23, LGALSL, YARS1, CSDE1, POLR2H, YWHAZ, RPL38, ABCF1, CTPS1, KCTD5, ATP5F1C, ATP6AP1, MYCBP, HADHA, UMPS, KLHDC2, PDGFA, MED12, SELENOF, LGALS7, DTYMK, BUB1B, MSI2, SNRNP200, PSMB1, PGM3, YBX3, E2F7, RBM14, PITPNB, HELLS, GNB2, AFG2B, NUP85, PHLDB2, RPL32, AHSA1, TMX2, HARS1, WDR83, PPIL3, LSM2, L2HGDH, EHD4, RPL13A, PLXDC2, NUP98, SSBP1, ASCC1, LY6E, RPS18, PPP2R1A, PPHLN1, GLUD1, PCBP1, THADA, ACTN1, ARF6, RSU1, APOM, DUT, UGCG, ESYT1, RPS9, PKHD1L1, RECQL, TSG101, SLC1A5, STAT3, PDIA6, IPO7, IQGAP1, CCT5, QTRT2, CALR, PFKP, MLH1, MPZL1, DHX35, RCN1, RPL28, MED17, HBA2, B3GNT9, SNRPG, GTF2B, FANCD2, HLA-A, GPI, PRXL2A, KPNA3, UBL4A, RAD23A, POLR3C, SLC39A14, GNL3L, TRAPPC3, CAPZA1, SLC6A6, CSE1L, GTF3C5, SSB, OASL, PPT2, WDR81, RAD50, PSMA4, COL12A1, GAR1, SFXN3, NDUFS7, EGFR, SEC11A, IGFBP7, ABCF3, PROSER1, RFC5, TMED7, KRT18, TUBB6, TXN, ARPC4, NUP210, OTULIN, GTPBP4, CHTF18, CFAP20, PRCP, LPCAT1, KIRREL1, PRKAR1A, NUP188, RANBP9, ATRIP, MORF4L2, NME1, SCO2, SUB1, SAE1, KRT5, MRPS18B, PFN1, TNK2, SMARCD2, DNAJB11, MYL6B, ERGIC3, PPP6R2, RFC4, CDKL5, ERO1A, SEC24A, NDUFS2, SFPQ, SLIRP, TUBA3E, XPO4, CEP43, ACTBL2, EIF2B1, ARSF, ERGIC1, TRAP1, TM2D3, ATPSCKMT, AP1G2, SF3A2, ARPC3, FOLR1, TRAF3IP3, RPL13, WSB2, SLC1A1, ARHGAP21, TUBB3, LIMA1, KRT78, TRABD, FADS2, ORC6, RPS17, LAMP1, PTPN1, PI4KA, SARS1, POGLUT3, DAB2IP, DUSP22, SMU1, TPD52L2, RPL23, CPNE1, PKM, PGAM5, PLPBP, POLDIP3, JUP, FADS3, RHOD, SMCR8, TAF12, SNRPC, TIPRL, PSMB10, TOR2A, MCM5, RPS28, PSMD8, RTL8C, UHMK1, RPL5, MRPL13, CISD3, CANX, TRMT2A, STAT1, S100A10, ATP6AP2, MICOS13, FUCA2, KRTCAP2, SHPK, TMEM184B, SLAIN2, ECPAS, SLC30A7, EXOSC9, EHD2, CRIP1, NUDT21, SPTLC1, UBA52, HSPA5, CAPRIN1, ACTR1B, BCLAF1, HAT1, COQ8A, ARPC5, DDX20, ABHD10, RBM3, SNRPE, NCAPG, GEMIN4, CGN, TAF15, RPS6KA1, IREB2, AXL, KRT15, LYPD1, MED25, TRUB2, WDR82, RAB7A, P3H1, GSG1L2, DHX33, TNK1, ATL3, CDH2, ALDH1A3, MYO18A, PSMA7, EEF1G, FLNC, YBEY, AARS1, COQ5, SUN2, AURKA, PNPT1, ANXA11, PTPN12, B3GAT3, NHLRC1, CRIPT, HADH, POLD3, ARHGEF4, ITGB1, MYO1E, TGFB1, WDR26, TPP2, HAL, RHOF, RAB10, PEX1, PANK4, PLA2G3, PSMB6, OAT, AGT, MAP2K5, TAB2, RETSAT, GNB1L, DCD, PTOV1, ARPC1A, SLC1A3, KARS1, SLC25A29, PSMC1, GSDME, PIK3R4, LSM10, IPO11, P4HA1, GNL2, ARCN1, IPO9, NOC2L, UGGT1, SLC25A3, POMT1, SKIC8, ZNF706, KYNU, APOB, TSLIG3B, DPM1, ATP1B3, RB1CC1, AHNAK2, DTWD2, RARS1, NELFB, LRRC59, SVIL, CLGN, SKP1, RETREG2, ELOB, MCM4, ASPHD2, NIT2, PML, ABCA13, ABCE1, MDK, UBE2G2, IDH3A, PTRH2, BMP1, PTDSS2, RPS25, SP100, EIF1, SLC39A8, THRAP3, COX7B, RPL4, KRT25, PSMD9, YARS2, CUX2, RBX1, HEATR5A, CMTM8, HSD17B12, SF3B4, ATXN2L, TUBGCP2, CTSC, STT3A, EDEM3, VAC14, LTV1, NUP43, NSF, SEC61G, EFEMP1, KRT19, IDH2, STC2, SEC23A, PPIH, FOXK1, ZYG11A, FHL2, RPS16, PGRMC1, NDUFC2, USP42, LY6K, FPGS, ANXA5, SPTAN1, TUBA4B, ANXA2, PTBP3, PDZD11, KRT32, M6PR, IL1RAP, FUBP1, PRORP, UBXN1, ATAD3B, TARDBP, SRPK1, CDC42EP1, CREG1, NUDT16L1, CCN2, MTMR14, PABPC1, ANKRD28, LGALS3BP, PRPF19, C1QBP, HDGF, HIC2, ACOT8, CALD1, GALNT2, KDELR2, SAMD11, LPL, TK1, CLN5, TOP1, KRT8, PRPF6, ASCC2, TGM3, RALGAPB, NOTCH3, TAGLN2, HACD3, OTULINL, TMX3, FADS1, RPA3, SNAPIN, CCT7, LORICRIN, MLLT11, EBP, ATG9A, TNS4, PRPSAP1, STEAP3, SLX9, LPGAT1, IFI44, FGB, PFDN6, DENND3, ANAPC7, HNRNPDL, AGPAT5, IFIT1, KRT10, RAB34, HSPA12A, CRTAP, PLEC, PYGL, CPSF3, VAT1, SMPD4, USP10, SMC2, ADGRG6, RPN2, OGDH, PFKL, HSPA9, VASP, METAP2, CYFIP1, ELP2, LRRC14, FKBP9, ITGA3, ALG3, WARS1, PRDX4, DHCR7, RPS20, U2AF1, KPNA1, DPYSL2, RBMX, IRAK2, ITGA5, ARG1, PLS3, COPRS, SRP9, RBM10, ATP5F1B, DUSP3, LPCAT2, SDF2, NPC1, PFAS, FHOD1, VMP1, GLYCTK, KRT2, METTL9, DSC1, SLC7A11, CLPX, TPP1, SF3B2, PCMT1, CHCHD1, ABHD4, SRSF6, NUDT15, STK39, PSMB5, GNL3, RIN1, PRMT5, GSTM3, CBX3, DNAJB6, AGPAT2, MGRN1, IGF2BP3, PTGES2, DCTN2, SLC38A1, DDX17, FASTKD1, SQSTM1, IRAK1, PRPF31, A2M, HMOX2, LPP, BSCL2, SPR, VPS16, PPT1, PNO1, SNRNP70, MKLN1, AQP3, ITGAV, PDXDC1, ANKRD40, HEATR6, MSN, HLA-B, TMEM258, MMS19, CNFN, AK3, PTN, ACSL4, DDOST, RNF126, FBXL12, GART, NAV1, TENT4A, ATP5F1A, CHPT1, WIZ, SORD, ZMPSTE24, NME2, HSPD1, FUS, BTBD1, VGLL1, OBI1, RPN1, ATAD3A, WDR77, NUCLEOLIN, PLOD1, MADD, TCAF1
